Paper: PMC6329178
Source: Rummagene, which extracts columns of genes from supplementary tables. Genes are given as human symbols even where the study used another organism, and not in the table's order.

Column: 12958_2018_450_MOESM1_ESM.xlsx-Sheet1-HMGA2
Caption: assay, were screened using miRTarBase (http://mirtarbase.mbc.nctu.edu.tw/php/search.php) [94], and 426 genes were obtained (Additional file **1**)  Table S1. (XLSX 13.9 kb)
Genes (396): SPI1, TM9SF3, CYP19A1, VHL, NFE2L2, DOCK7, HMGB2, IFNG, SDC1, CDK6, NDRG1, SLC2A4, COL1A2, MYH4, BRCA2, OSBPL2, MSH6, FANCA, ARHGEF19, SATB2, FANCG, GSK3B, EPHA2, ZAP70, SERPINB5, MET, HNRNPK, SLC7A11, TIAM1, ZFAND4, TP53BP1, ARID4B, WNT1, PTEN, KLF4, CLCN3, MAPRE1, IL1B, HIPK1, FAF1, SIRT1, ATG16L1, FOXP1, PIK3CG, OSBPL8, CLOCK, POU4F2, ITGA5, BARD1, ADAM9, ELAVL1, PCGF5, MYH2, PDCD4, PFN1, TP53INP1, TAB1, TUSC2, LAMC2, ACSL1, PLAT, MAPK1, JAG1, PTPN11, FOXO3, WEE1, PTX3, UHRF1, TNFRSF10B, SPRY2, PHB1, SIKE1, BTG2, CREB1, REST, ZBTB4, THRB, DUSP10, VAMP2, AKT3, CDC14A, KDM4A, ZBTB10, IL6R, CYLD, TGFBR1, PTGS2, FASLG, IFNB1, CCL22, PDS5B, SNAI2, CHEK2, CDK4, CXCR4, SOX2, TSC22D3, CXCL8, CCND2, MN1, DIO1, CASP3, CD40, MYB, NFKB1, GALNT7, RAD17, MYC, CD24, GDF5, DOCK5, POU5F1, NANOG, SRSF1, UNG, NCAPG, MARCKS, KSR1, ROCK1, E2F1, SOX5, RTN4, CHEK1, SOD3, NR2C2, CDKN1A, CCNE2, RARG, EIF4A2, CNOT6L, RECK, PSAP, CLU, HOXB4, LATS2, FBXW7, CDH1, AXL, ANLN, DAB2, GAB2, NR1H4, MTAP, APC, TRAF6, GATA4, FUT8, RGS5, ATF1, RNF11, PPP2R5E, PIK3R1, HDAC1, TCF21, RHOB, ARHGDIB, SMARCD3, HES1, SMAD7, CCNE1, IGF2BP1, KLF2, CD40LG, RB1, SYT1, GATA2, NR4A3, PRDX3, DAXX, RIGI, BCL6, ANP32A, BCL2, NUMB, TMEM184B, RASGRP1, FOSL1, BCL2L1, ARL4C, MSC, G6PC1, RET, KRAS, MAP3K9, LRRFIP1, PDGFRA, WNT3A, TP53BP2, SMN1, NAMPT, CARD10, VIM, ABCA1, TPM1, WASF2, CPEB2, USP9X, BCL2L11, CDKN2C, NTM, ERBB4, BACE1, FOXF2, BMF, CDKN1B, SEMA7A, KAT2B, TCEAL7, TGFBI, DMTF1, TOP1, CEBPB, CCL5, MAGEA6, PAX3, TOB2, CDC25A, HNF4A, STAT3, VEZT, SLC45A3, GRM7, IRF1, CDK2AP1, ESR2, CRKL, TIMP3, LDHA, THBS1, MYT1, ISCU, ICAM1, CSF1R, TRA2B, NCOA3, GRB2, PTGES2, SRC, STX1A, EPHA5, TLR2, CCR1, SP1, MTSS1, IL13, CXCL12, COPS8, GAS1, MITF, HMGN2, TP53, SEMA6A, CARM1, FGF9, TP63, TGFBR2, MAP2K1, CCL8, LPAR1, COL4A1, VEGFA, IGF1, PPIF, TLR4, SMARCA4, NPNT, MSH2, SMAD2, KIT, FN1, MYH1, NOTCH1, NF1, RFFL, MAGEA3, PCBP1, CCNF, CCND1, RAC1, RICTOR, TOPORS, IMPDH2, DLL1, MYD88, PPP1R10, FGF2, KLB, BRCA1, CHL1, NOTCH2, TSPYL2, BMPR2, MAZ, NEK6, TFAP2C, NOTCH4, PRKCE, YY1, HSPA1B, HIPK3, LEF1, MTA2, HPGD, CDKN2A, ANKRD46, NTF3, NRP2, SUFU, DERL1, AKT2, RASA1, CHUK, MYLIP, BMI1, UCP2, MAP2K4, KLF3, PIAS3, MYCN, MAPK9, SERPINI1, FGF8, MAPT, HTATIP2, FLOT1, E2F3, RUNX2, PLOD3, REPIN1, MDM4, SETD2, PHLPP1, BASP1, ADCY6, DNMT1, CHORDC1, FGF7, PPARGC1A, AXIN2, PIEZO1, CCL20, ITGB8, APAF1, LAMP1, CREB5, STAT1, APP, DOCK4, PPARG, IMPA1, L1CAM, IGF1R, MAPK8, MT2A, ULBP2, YAP1, SNAI1, JMY, MT-CO2, TGFBR3, ATF6, EZH2, MAGEA12, PURA, SMAD4, TNFRSF11A, TNFAIP3, IRAK1, LDHB, DPYD, PPARA, PDGFRB, FAS, MEF2C, MAP2K3, HMGA1, SIRT7, HOXA10, EGFR, CADM1, NFIB, FADD, CD44, FOXO1, HOXD10, INHBB, IKBKB, WDR77, LRRC4, PAX6, MMP7, AGO1, MAGEA2, DGUOK, FGFR1, SOCS5
